Paper: PMC11018144
Gene lists read by software from the paper's tables and supplementary files (Rummagene). Names were converted to human gene symbols, whatever the organism studied; row order is not kept.

Column: v319.xml-Table_2-I_Gene
Genes (30): PLK1 FOXM1 AKT3 NOTCH1 AURKB CCNE2 MAPK14 MKI67 TBX20 BMPR1A TBX5 MAPK12 TTK CCNH CCND1 NOTCH3 CCNB1 BMPR2 GATA4 CDK7 PPARD ERBB4 CCNB3 YAP1 CDK1 CDK6 CCNB2 CCND2 CDK4 CDK2
